Paper: PMC7648939
Source: Rummagene, which extracts columns of genes from supplementary tables. Genes are given as human symbols even where the study used another organism, and not in the table's order.

Column: 13045_2020_985_MOESM1_ESM.docx-1-Gene
Caption: of Nanfang Hospital of Southern Medical University. Demographic characteristics are shown in Additional file **1**  Additional file 1: Supplementary figures and tables
Genes (6): LTF, HMGB1, IL33, S100A8, S100A9, GAPDH
